Paper: PMC13604102
Source: Rummagene, which extracts columns of genes from supplementary tables. Genes are given as human symbols even where the study used another organism, and not in the table's order.

Column: v1.xml-Table_1-Gene
Genes (14): CDH1, ITGB1, POU5F1, NANOG, CD9, ITGA6, SOX2, B2M, THY1, RET, SALL4, CD14, SOX9, DAZL
